Gene lists read by software from the paper's tables and supplementary files (Rummagene). Names were converted to human gene symbols, whatever the organism studied; row order is not kept.

Genes (5): ACSL4 MT-CO2 SLC39A14 IL6 GPX4
Column: Table_1.XLSX-Sheet1-gene
Caption: (SLC39A14), ACSL4, GPX4, IL-6, IL-1β, TNF-α, and caspase3. The primer sequences are shown in **Supplementary Table 1**  Click here for additional data file

Paper: PMC10327590
